Source: Rummagene, which extracts columns of genes from supplementary tables. Genes are given as human symbols even where the study used another organism, and not in the table's order.

Genes (56): CXCL2, RRAD, CXCL1, SERPINE1, JUN, ICAM1, PPP1R3C, CXCL3, IER3, HES1, CSF1, NFKBIZ, IRAK2, CXCL10, CXCL8, RND1, CXCL5, PF4, JUNB, SERPINA3, BCL3, EREG, DUOXA2, TRIM31, BNIP5, LOXL4, TNFAIP3, ODAPH, ZFP36, ZMYND12, CSF3, ZC3H12A, CYGB, ELF3, NFKBIA, MAP6D1, COL9A2, FOS, RBM24, ANKRD37, BIRC3, TMEM42, ID1, SLC2A6, HOXB9, BHLHE40, PRR15, CCL20, TNFRSF18, EGLN3, TNFRSF13C, PDIA2, RCAN1, ACBD7, CX3CL1, CEBPD
Column: 12866_2015_508_MOESM2_ESM.xlsx-GLU_vs_HMO_GLU_up-ID; 12866_2015_508_MOESM2_ESM.xlsx-GLU_vs_HMO_GLU_up-Associated_Gene_Name; 12866_2015_508_MOESM2_ESM.xlsx-GLU_vs_HMO_GLU_up-WikiGene_Name

Genes (9): GHRH, ACRBP, LRRC37A, C19orf81, H3-5, RFESD, AZU1, SPINK2, TRIM63
Column: 12866_2015_508_MOESM2_ESM.xlsx-GLU_vs_HMO_HMO_up-ID

Genes (11): H3-5, C17orf78, ACRBP, SPINK2, TRIM63, C19orf81, GHRH, RUMY3, AZU1, RFESD, LRRC37A
Column: 12866_2015_508_MOESM2_ESM.xlsx-GLU_vs_HMO_HMO_up-Associated_Gene_Name; 12866_2015_508_MOESM2_ESM.xlsx-GLU_vs_HMO_HMO_up-WikiGene_Name

Genes (388): DNAJB13, ULK1, CLCN7, RIN1, SLC43A2, SORBS3, LAG3, LINGO1, GATA5, TMEM201, TLX1, ARHGAP33, PTCH2, SLC52A1, WDR97, FAM78A, SLC6A13, DLL1, ZNF703, EPO, CYP1B1, RHBDF2, ZDHHC8, EME2, CPLX1, CHAD, TGFB1, SCARF2, VWA1, PALM, NALF2, FOXO6, MAFB, NEURL1, SBK1, ZNF467, MAPK15, LHX3, WDR81, SLC35D3, LTBP4, FNDC8, P2RY11, KIF26A, FBF1, BCAM, REXO1, IRF2BP1, MIB2, TNRC18, ZNF775, PKMYT1, UNK, NOTUM, INPP5E, ZNF219, NCOA5, SLC25A22, HSPA12B, ZNF598, FOXA2, PRRT2, SLC29A4, WNK4, MLLT1, FZD10, PLCH2, PCSK4, SETD1A, NCOR2, OTX1, FBRS, RTN4RL2, PROB1, ZFP36L2, ZBED1, NEURL2, PRR22, ZNF503, PRR12, C8orf82, CSF3, CRTC1, GRIN3B, ZC3H4, MTSS2, CDHR5, AGER, PHETA1, GDF1, SH2D5, FOXJ1, SLC8A2, SP5, LRP5, BAIAP2L2, FAM181B, ZFP64, HGH1, TAS1R3, SMAD6, IGF2, CIZ1, CDK5R1, IGSF9, ZNF710, C1QL1, LRP3, CROCC, DMPK, NEU4, HCN2, ZNF579, ZBTB7B, ZNF865, TEKT3, ATF5, JMJD8, BCL3, ZNF777, FNDC10, BTBD2, DUOXA2, COL18A1, SIX5, GPC1, NOC4L, COL9A2, TMEM259, CIC, IRX3, SLC10A4, DYRK1B, ASB16, LRCH4, PIGQ, CBARP, ZFP41, MED16, ZNF362, FAM222A, NPIPB5, ADAMTSL5, FZD2, FAM229A, ADORA1, PITX1, NPC1L1, IRX4, VWA7, SHISA8, TMEM86B, TTYH3, CABLES1, AJM1, ALOX12B, CPTP, DMWD, MAPK7, TNFRSF25, FOXA1, REEP6, H2AX, TBX2, CCDC157, CKM, PPP1R13L, TCF7L1, C1QTNF4, AKT1S1, TAF1C, MNT, SF3A2, CLUH, HBA2, B9D2, CACNA1H, CLIP3, CEBPA, ZNF696, ZNF689, SUV39H1, LMF1, CHERP, COL2A1, CTRB2, ACAP3, LRRC75B, C1orf159, WIZ, FOXP4, ZNF668, SACK1H, FGFRL1, CNOT3, SLC25A18, MAP1S, DUOX2, ATP6V0C, LTBR, CAPN15, NELFA, CAMSAP3, MROH6, CTRB1, CHRDL2, MCIDAS, GRIN2D, APOD, SIPA1L3, ZBTB45, TFAP4, RAVER1, EPN3, LTBP3, CCNO, NKPD1, HNF1A, RNPEPL1, BHLHE41, CDT1, CREB3L1, DOT1L, MYRF, MVB12B, TBX1, RBM14-RBM4, MBD6, SP2, NPFF, CEBPB, APC2, CEL, HGFAC, ZNF628, PPP1R10, CCDC106, FGFR4, ZNF837, C1QTNF1, MNX1, ASIC3, ADGRG1, SPHK2, LMTK3, NCKAP5L, DLX5, IDUA, TBKBP1, ATXN2L, BICRA, LOXL1, NACC1, CDC42EP1, ATN1, IRF2BPL, BEAN1, TCF3, ERF, CHI3L1, RASIP1, HGS, FGF19, NLGN3, FBRSL1, RBBP8NL, GARIN1A, ZNF385A, DPF1, TBX3, MAZ, PIAS4, DLX2, TESK1, GGN, PHLDA2, ARHGAP39, CYSRT1, CHST13, LMTK1, TRIM8, CELF3, BCAR1, CASZ1, CIMIP2A, GPR32, MRTFA, NPW, CYP2S1, NHERF2, DBNDD1, ADAP1, ZNF414, IRX5, SNAI3, LARGE2, PNPLA2, NDOR1, DOK3, AMH, CRACR2B, TTLL12, PRR36, DOK7, RNF208, LRFN1, SCLY, MEGF6, ZMYND15, MED25, CC2D1A, PRKAR1B, PGC, NFIC, RFX1, AGRN, SMARCA4, DNAAF5, CEND1, VAX2, SCAF1, KCNC3, ASPNAT, MGRN1, CRTC2, NPIPB13, LMX1B, NKD2, SEPTIN9, FOXB1, PIP5K1C, RTN4R, RAB11B, FASN, ECM1, SLC29A2, BRSK2, ZNF205, CHGA, CHTF18, PCED1B, PANX2, TP73, MLXIPL, MCOLN1, ATP13A2, ZFPM1, CHST3, PAK4, MOSPD3, CASKIN1, FIZ1, DOLK, TONSL, RIPOR1, TNK2, ATP2A3, TMEM184A, PAX9, ZC3H3, PRRT4, RPUSD1, ZNF213, PRMT2IP, PLA2G2A, SCRIB, WDR62, POU2F2, ZMIZ2, WDR24, ARMC5, HNF4A, AHDC1, GLI2, CLASRP, SLC49A3, ATP13A1, SLC2A4RG, SMTN, NKX1-2, CPNE7, BGN, CEP170B, DAGLA, LMF2, CLPTM1, H2BC26, CORO7
Column: 12866_2015_508_MOESM2_ESM.xlsx-GLU_vs_LAC_GLU_up-ID

Genes (399): IGF2, ZNF503, RTN4RL2, HCN2, DUOXA2, PHETA1, KCNC3, COL2A1, CTRB2, SLC10A4, FZD10, PPP1R10, SLC49A3, IRF2BP1, SP5, ZNF219, SCARF2, TTYH3, SLC52A1, UHRF1, MVB12B, ZNF775, ZBED1, CKM, TNFRSF25, BEAN1, RTN4R, DLL1, HSPA12B, RASIP1, NDOR1, IRX5, FAM222A, FOXP4, ERF, LARGE2, NEU4, APC2, FZD2, MT-CYB, SORBS3, LAG3, BTBD2, GLI2, DUOX2, FAM78A, ZBTB7B, LMF2, BRSK2, RPUSD1, PTCH2, SMAD6, CRTC1, H2BC26, TESK1, LRRC75B, CHI3L1, ZNF579, SIPA1L3, LMF1, NELFA, CC2D1A, SCAF1, TNK2, DAGLA, HBA2, TAS1R3, VWA7, LOXL1, CNOT3, CREB3L1, HNF1A, MNT, ATXN2L, PAX9, IGSF9, RBM14-RBM4, SLC6A13, VAX2, NFIC, SCX, GRIN2D, MBD6, PRR22, NPW, LRCH4, WDR81, MAP1S, EPN3, MEGF6, WDR62, PRRT4, WDR24, ZNF703, MLXIPL, PCED1B, HNF4A, ARHGAP39, SLC29A4, SLC2A4RG, CEL, MCOLN1, PRRT2, TMEM259, PALM, LRFN1, CTRB1, PIGQ, ACAP3, ZNF710, HGFAC, TONSL, CHTF18, WIZ, CIC, CDC42EP1, CDT1, CDK5R1, C1QTNF4, SLC29A2, ASIC3, NACC1, VWA1, IRX3, FAM181B, CAMSAP3, IRX4, TCF3, DOK7, FBF1, ZNF668, ZNF598, ZNF362, ZDHHC8, CEBPB, TNRC18, DLX5, CAPN15, ZC3H3, FGF19, SPHK2, DNAJB13, NKX1-2, CYP2S1, SMTN, MAFB, ATP6V0C, CEND1, CCDC106, CCDC157, GATA5, NPIPB3, TMEM86B, CELF3, ADGRG1, ZNF205, BCAR1, FNDC10, BCL3, NCKAP5L, PRR12, PAK4, ZNF865, FGFR4, PROB1, ZC3H4, BAHCC1, CYP1B1, C2orf81, ATF5, LINGO1, TTLL12, TBKBP1, MAZ, MOSPD3, TFAP4, CLASRP, ULK1, HNF1B, NEURL1, FOXA1, GPR32, CLIP3, NPFF, CPNE7, CEBPA, FCGBP, LMTK3, RBBP8NL, PNPLA2, MED16, ZFP64, SACK1H, WDR97, TAF1C, UNK, C1QL1, RAVER1, PLCH2, LTBP3, COL18A1, WNK4, GDF1, PITX1, MIB2, BAIAP2L2, FOXJ1, ECM1, HGH1, MT-ND4, ZBTB45, ZFP41, MT-CO2, SBK1, SETD1A, RIPOR1, MGRN1, ADAP1, DMWD, LRP5, CIZ1, LMTK1, C1orf159, TBX2, SNAI3, AGRN, RNF208, ASB16, TGFB1, ZFPM1, ZNF777, C8orf82, PKMYT1, B9D2, LTBR, DMPK, ZNF385A, TMEM201, CROCC, NOTUM, SCRIB, ALOX12B, SP2, NALF2, PRMT2IP, CSF3, NKD2, TRIM8, CBARP, ZNF414, EME2, AJM1, PLA2G2A, ZFP36L2, PPP1R13L, MT-CO3, AKT1S1, NKPD1, CIMIP2A, TP73, NHERF2, FGFRL1, GGN, BOP1, CEP170B, MROH6, KIF26A, RNPEPL1, CHST3, CACNA1H, CLPTM1, RHBDF2, MLLT1, SLC8A2, RAB11B, BGN, EPO, ATN1, ARHGAP23, NPC1L1, CHRDL2, SLC43A2, GARIN1A, ZNF696, RFLNA, FBRS, ZMIZ2, SF3A2, PHLDA2, TRABD2B, CPTP, DOT1L, FIZ1, DLX2, SIX5, MAPK15, APOD, FASN, CCNO, SMARCA4, PCSK4, CHGA, H2AX, REXO1, CHERP, SLC35D3, TBX3, NLGN3, FNDC8, CABLES1, CRACR2B, LRP3, TCF7L1, AMH, PRKAR1B, ZNF837, NEURL2, TMEM184A, AHDC1, SHISA8, SUV39H1, MCIDAS, FOXA2, ATP13A1, SCLY, CASZ1, PANX2, ASPNAT, REEP6, ZNF467, COL9A2, ATP13A2, MED25, PIAS4, TLX1, DBNDD1, DOK3, C1QTNF1, JMJD8, CPLX1, MRTFA, OTX1, ARMC5, CASKIN1, PIP5K1C, CLCN7, DPF1, IDUA, MYRF, CORO7, IRF2BPL, PAK6, ZMYND15, ATP2A3, MAPK7, AGER, SLC25A18, BICRA, FOXB1, GRIN3B, ZNF689, DYRK1B, DNAAF5, HGS, LMX1B, CHST13, MT-ND1, TBX1, LHX3, DOLK, CHAD, ADAMTSL5, FOXO6, CRTC2, BCAM, NOC4L, RFX1, ZNF628, POU2F2, P2RY11, NCOA5, FBRSL1, NCOR2, CDHR5, SLC25A22, PGC, GPC1, LTBP4, BHLHE41, ZNF213, ARHGAP33, MNX1, MTSS2, SH2D5, TEKT3, ADORA1, CYSRT1, RIN1, INPP5E
Column: 12866_2015_508_MOESM2_ESM.xlsx-GLU_vs_LAC_GLU_up-Associated_Gene_Name

Genes (399): H2BC26, CHTF18, ZNF219, NCOR2, MT-CYB, P2RY11, ATP6V0C, ZFPM1, FOXA1, BAHCC1, H2AX, ATP2A3, ASB16, DMWD, SCARF2, IGSF9, WDR81, RBBP8NL, SCRIB, HNF4A, PRR12, IRF2BP1, EPN3, PLA2G2A, GDF1, MEGF6, CTRB2, CHST3, LMF1, FBRSL1, FIZ1, SHISA8, TBX1, ADAMTSL5, LTBP4, RIPOR1, JMJD8, NDOR1, TMEM86B, RTN4RL2, ZC3H3, DOK7, C8orf82, VWA7, NOTUM, SIPA1L3, TLX1, SACK1H, PAX9, PAK4, RHBDF2, SP2, FAM222A, CHERP, CASZ1, ARHGAP23, MCOLN1, NACC1, ZC3H4, PRR22, MGRN1, DYRK1B, CLIP3, CAPN15, RFX1, LHX3, LINGO1, GATA5, PRRT4, CHAD, ZNF775, CEBPB, ERF, SBK1, ARHGAP39, ATN1, IDUA, LMTK1, FOXJ1, KCNC3, NALF2, CBARP, GGN, CDK5R1, PITX1, BGN, CLASRP, CLPTM1, CTRB1, SORBS3, ZNF703, WNK4, LARGE2, OTX1, MLXIPL, PALM, HCN2, FOXA2, DNAJB13, COL18A1, PRRT2, ZNF414, MT-CO2, MED16, BCL3, ZNF668, HBA2, RASIP1, MOSPD3, CHGA, IRF2BPL, NHERF2, NFIC, ZNF689, PIGQ, CPTP, SLC2A4RG, RBM14-RBM4, LTBP3, DBNDD1, PRMT2IP, TBX3, CEP170B, SLC10A4, BCAR1, ALOX12B, NKD2, SCAF1, MROH6, SCLY, CHRDL2, AHDC1, AMH, ZNF362, CDHR5, COL2A1, GARIN1A, MAP1S, FGFR4, PROB1, ZNF777, MRTFA, WIZ, LRCH4, TNFRSF25, DMPK, ZMYND15, RBM4, ZFP36L2, EPO, RNF208, GRIN2D, TMEM259, CYSRT1, NLGN3, AJM1, CYP2S1, ZBED1, SMTN, PCSK4, HNF1A, CRACR2B, RIN1, MAZ, ZNF213, CRTC1, MT-ND1, C1QL1, CEL, WDR62, MIB2, RFLNA, IRX5, EME2, LOXL1, FOXB1, HBA1, SPHK2, PPP1R10, PIP5K1C, TCF7L1, BRSK2, PIAS4, ZNF579, TRABD2B, FBF1, LRP3, PHETA1, DAGLA, FBRS, PPP1R13L, GRIN3B, BCAM, CIMIP2A, CEBPA, FGF19, NCKAP5L, MNT, DOK3, SF3A2, ULK1, CYP1B1, MT-CO3, C1orf159, REXO1, ZFP41, SMAD6, ZNF598, ZNF837, NEU4, FOXP4, CEND1, CDT1, KIF26A, ZNF710, AGRN, GPC1, AKT1S1, ZMIZ2, ARHGAP33, BTBD2, B9D2, SLC52A1, CSF3, COL9A2, FGFRL1, NELFA, SLC35D3, SH2D5, CC2D1A, CABLES1, ACAP3, FNDC10, FZD2, REEP6, CPLX1, ZBTB45, DOT1L, MAPK7, TCF3, LRFN1, CERS1, BHLHE41, LRP5, TGFB1, TEKT3, ZFP64, ASPNAT, ECM1, HNF1B, NEURL1, GPR32, DPF1, PAK6, BOP1, TBX2, PRKAR1B, MT-ATP8, CORO7, PNPLA2, BEAN1, CCNO, TONSL, CAMSAP3, FAM181B, TBKBP1, SLC25A18, ZNF696, C1QTNF4, RPUSD1, ATF5, ZNF628, SLC6A13, CRTC2, TFAP4, SLC29A2, NCOA5, CHST13, ADGRG1, TP73, CREB3L1, MED25, FZD10, MAFB, ARMC5, RAVER1, NOC4L, CCDC157, DUOX2, NPFF, SIX5, GLI2, FASN, PCED1B, ASIC3, IGF2, LAG3, DLL1, CHI3L1, VWA1, SLC25A22, TMEM201, SLC8A2, LMX1B, CASKIN1, CIC, DLX5, HGFAC, TNRC18, HGH1, HGS, SCX, NKX1-2, WDR24, DLX2, MLLT1, IRX3, CIZ1, CDC42EP1, CNOT3, AGER, ZNF865, CROCC, ZNF205, RTN4R, SLC29A4, TAS1R3, CLCN7, CACNA1H, BAIAP2L2, SETD1A, SUV39H1, CPNE7, INPP5E, RNPEPL1, BICRA, DOLK, TRIM8, APOD, MVB12B, MNX1, ZNF467, NEURL2, CELF3, PKMYT1, TESK1, DNAAF5, CKM, NKPD1, ZBTB7B, SLC43A2, SNAI3, PGC, ADORA1, PANX2, CCDC106, PHLDA2, ATP13A1, SMARCA4, APC2, ZNF503, SLC49A3, ATP13A2, LRRC75B, TAF1C, RAB11B, LTBR, FAM78A, PLCH2, TMEM184A, FNDC8, SP5, MT-ND4, PTCH2, DUOXA2, POU2F2, ZDHHC8, MYRF, TNK2, MCIDAS, NPC1L1, MTSS2, MAPK15, IRX4, MBD6, C1QTNF1, ZNF385A, ADAP1, NPW, TTLL12, LMTK3, HSPA12B, ATXN2L, TTYH3, UNK, C2orf81, VAX2, FCGBP, LMF2
Column: 12866_2015_508_MOESM2_ESM.xlsx-GLU_vs_LAC_GLU_up-WikiGene_Name

Genes (87): SERPINB2, BTG3, KLRC2, NCF4, HINT1, NNMT, DNAAF4, RPS18, TINAG, SPRR1B, TFPI2, S100G, RPL9, RPS25, ANKRD1, DDIT3, NUAK2, COX7A2, BIRC3, RND3, C9orf72, ANKRD22, CCL20, NR4A1, EIF1, ARRDC4, TRIM63, CDK5R2, RPL39, SPP1, RPS13, RPL22L1, EGR3, RFESD, RNF212B, ZNF570, SLN, DSG3, ZFP42, CXCL1, IL6, ATF3, RPS29, KLRB1, STEAP1B, GABRG2, DSG1, NIPSNAP3B, RPS27A, GASK1A, PLK2, LGALS14, SERF1A, F13B, RCAN1, SELENOK, TCIM, EGR4, TVP23A, RPL34, RPS23, NRN1, C8B, OSCP1, HMGN5, RPS15A, UCP1, CLUL1, RPL31, HSD17B3, CCN1, RPS3A, RPS21, COXFA4L3, ZNF165, SAT1, ADPRM, RPL35A, PLSCR5, LHFPL1, NR4A3, RPL27, IL36G, PLA2G4A, NR4A2, ARG2, TMEM258
Column: 12866_2015_508_MOESM2_ESM.xlsx-GLU_vs_LAC_LAC_up-ID

Genes (89): HSD17B3, ZFP42, IL6, RPS21, LHFPL1, COX7A2, S100G, PLA2G4A, ARG2, RPS13, ARRDC4, RFESD, C8B, LGALS14, TCIM, C9orf72, RPS29, TMEM258, SERF1A, HMGN5, SPP1, STEAP1B, RPS3A, RPS25, EGR4, RPL27, CXCL1, NIPSNAP3B, RPL9, RPL31, GABRG2, RPS18, RPS23, RPL34, DDIT3, TVP23A, CCL4, ZNF165, RPL39, RND3, TINAG, RPS15A, DSG1, ANKRD22, CDK5R2, NCF4, ZNF570, RNF212B, CLUL1, ANKRD1, KLRC2, TXNIP, NNMT, RPL35A, UCP1, BIRC3, SAT1, RCAN1, DSG3, COXFA4L3, GASK1A, SPRR1B, F13B, PLK2, CCN1, SERPINB2, KLRB1, SLN, NUAK2, ATF3, ADPRM, TFPI2, NR4A3, NRN1, BTG3, NR4A2, RPL22L1, HINT1, EGR3, TRIM63, PLSCR5, IL36G, OSCP1, NR4A1, C17orf78, RPS27A, EIF1, DNAAF4, CCL20
Column: 12866_2015_508_MOESM2_ESM.xlsx-GLU_vs_LAC_LAC_up-Associated_Gene_Name

Genes (91): RPL22L1, COXFA4L3, RPS23, S100G, RPL34, GASK1A, NNMT, DSG3, KLRB1, RPS25, RPS15A, SERPINB2, EGR4, ARG2, IL36G, ANKRD1, RPS21, RND3, RNF212B, CDK5R2, DNAAF4, PLA2G4A, SPRR1B, NR4A3, BTG3, CLUL1, CCN1, ATF3, NR4A1, CCL4, RPS3A, RFESD, BIRC3, C8B, NR4A2, GABRG2, NRN1, IL6, HINT1, RPS27A, CCL20, PLSCR5, TINAG, RPL39, HSD17B3, DDIT3, SERF1B, C9orf72, NCF4, SELENOK, TRIM63, ANKRD22, HMGN5, UCP1, TXNIP, LGALS14, TCIM, ZFP42, TVP23A, C17orf78, RPS29, RPL27, RPS18, KLRC2, RPL35A, LHFPL1, F13B, TMEM258, COX7A2, ZNF570, PLK2, TFPI2, RCAN1, EIF1, CXCL1, NUAK2, SAT1, ZNF165, OSCP1, SPP1, EGR3, SERF1A, NIPSNAP3B, DSG1, RPS13, SLN, ADPRM, RPL9, STEAP1B, RPL31, ARRDC4
Column: 12866_2015_508_MOESM2_ESM.xlsx-GLU_vs_LAC_LAC_up-WikiGene_Name

Genes (175): RIN1, ZNF668, TESK1, NEURL2, PAK4, CPLX1, PRR36, TMEM200C, SSC5D, EDDM3A, XRCC3, FZD2, CELF3, P2RY11, FOXA2, RTN4RL2, CYP1B1, MAP1S, PDE4A, EMILIN1, ZNF467, CHERP, NPR1, FABP4, KIF26A, ARMC5, SIX2, MED26, PRR19, ATN1, CNOT3, KCNC3, NALF2, MUC3A, PRAF2, ZBTB45, HOXA9, DOK3, MRTFA, ZNF777, TMEM86B, CAMSAP3, GARIN1A, RASIP1, GLI4, MROH6, CEP170B, TMEM217, NPFF, B9D2, TFAP4, FIZ1, PLGLB2, MON1A, AKT1S1, SLC2A4RG, CIC, PITX1, CEL, CHGA, PRR22, TP73, DCLK3, ATF5, RNF208, NLGN3, FNDC10, AHDC1, ZFP69B, ZNF837, LTBP4, PANX2, ZFPM1, LAT, SNAI3, RAVER1, NRGN, DNAJB13, HCN2, ZC3H3, UNC119, SPHK2, HHEX, CLIP3, MYH3, DOLK, CAPN15, PCSK4, SF3A2, ZNF205, ARHGAP33, SORBS3, H2BC15, NKG7, SCAF1, OTX1, LGALS4, TNK2, ZNF628, MUC1, LRP3, NDOR1, KCNK15, SCRIB, DYRK1B, ATP6V0C, LMX1B, ZDHHC8, AMH, C1QTNF4, RPUSD1, SETD1A, NCOA5, PGLYRP1, KLHL31, WIZ, MAPK15, GPR68, MOSPD3, ZFP64, VAX2, NCOR2, TBX2, ANKRD13B, HGH1, BGN, PRR12, RIPOR1, MAFB, RFX1, RBBP8NL, ZNF296, REXO1, ZNF865, MBD6, ZNF579, S1PR3, AJM1, ZNF219, SUV39H1, INSM1, CASKIN1, WFIKKN1, CDT1, LTBP3, GGN, ZC3H4, ZNF653, PLA2G2A, IGF2, SP5, RAB11B, DMPK, ZNF414, EPN1, DLX5, AGER, FBRSL1, FOXA1, LRFN1, HOGA1, BEAN1, BICRA, FOXP4, SOX12, ASPNAT, NACC1, ZNF703, MNT, MUC20, ACTL8, LRCH4, EPN3, ACRBP, CCDC97
Column: 12866_2015_508_MOESM2_ESM.xlsx-HMO_vs_LAC_HMO_up-ID

Genes (183): RAB11B, NLGN3, AKT1S1, MT-CO3, NEURL2, ZFPM1, HNF1B, ARHGAP33, ATP6V0C, MT-ND2, ZNF579, OTX1, DOLK, VAX2, PRR19, MRTFA, ZNF628, DYRK1B, INSM1, MBD6, H2BC15, PCSK4, SCAF1, SIX2, ATF5, ZFP69B, KCNC3, CHERP, GARIN1A, DMPK, HOXA9, CHGA, FIZ1, RFX1, CIC, MYH3, MAFB, MON1A, PANX2, LAT, C1QTNF4, NALF2, BICRA, CYP1B1, HOGA1, CELF3, CNOT3, CEL, ZBTB45, NRGN, TMEM86B, ZNF837, XRCC3, RNF208, RAVER1, TESK1, MROH6, CCDC97, GPR68, NCOA5, CAPN15, ZNF703, NPR1, NCOR2, TMEM200C, IGF2, FNDC10, UNC119, SETD1A, PLGLB2, DNAJB13, CLIP3, TBX2, SOX12, ZNF777, MT-ND4, KIF26A, DCLK3, SCRIB, PLA2G2A, DOK3, ARMC5, ACRBP, PRR22, FOXA2, PRAF2, MUC3A, WFIKKN1, EMILIN1, ZNF205, EPN1, SF3A2, GLI4, DLX5, LTBP3, MUC1, ZNF668, P2RY11, MNT, SLC2A4RG, MOSPD3, NKG7, MT-ATP6, MAPK15, MT-ND1, AHDC1, TFAP4, LRFN1, FOXP4, HCN2, CASKIN1, TP73, TNK2, LTBP4, ZDHHC8, PITX1, NDOR1, FBRSL1, SSC5D, LMX1B, B9D2, RIPOR1, ZC3H4, BGN, PDE4A, ACTL8, ANKRD13B, MAP1S, FZD2, SORBS3, SNAI3, LGALS4, ZC3H3, LRP3, WIZ, ZNF219, MT-CO2, PRR12, PGLYRP1, AMH, RASIP1, HGH1, RTN4RL2, GGN, SP5, TMEM217, ATN1, NACC1, RPUSD1, NPFF, NPIPB3, S1PR3, EPN3, ZFP64, REXO1, SPHK2, KLHL31, FABP4, CDT1, LRCH4, ASPNAT, ZNF296, FOXA1, AJM1, SUV39H1, AGER, CAMSAP3, BEAN1, MT-CYB, KCNK15, CEP170B, EDDM3A, HHEX, PAK4, ZNF653, ZNF865, RBBP8NL, MED26, MUC20, ZNF467, RIN1, CPLX1, ZNF414
Column: 12866_2015_508_MOESM2_ESM.xlsx-HMO_vs_LAC_HMO_up-Associated_Gene_Name

Genes (184): TFAP4, ZNF837, MT-ATP8, MAP1S, RASIP1, SUV39H1, TMEM200C, MAPK15, CEP170B, RAVER1, WIZ, LTBP3, CYP1B1, ZNF653, CAPN15, ZNF703, ZDHHC8, CLIP3, TNK2, CNOT3, PLGLB2, GLI4, NLGN3, PANX2, AKT1S1, LAT, ZNF219, MRTFA, MON1A, MBD6, SCAF1, SIX2, UNC119, MUC20, AJM1, SP5, ZNF628, ACRBP, EPN3, ZNF205, MUC1, PRR22, CPLX1, ZNF296, REXO1, AGER, BGN, PLGLB1, LTBP4, PITX1, ZNF668, RTN4RL2, SETD1A, RAB11B, DNAJB13, PRR19, NALF2, MT-ATP6, AHDC1, NCOR2, NACC1, HGH1, ZFPM1, MT-CO2, ATN1, RIN1, AMH, DCLK3, NDOR1, ZFP64, KLHL31, ZFP69B, TMEM86B, MUC3A, NRGN, SF3A2, PLA2G2A, MT-ND4, VAX2, MT-CO3, MT-CYB, KCNK15, ARHGAP33, TESK1, HCN2, FABP4, B9D2, NPFF, PRR12, XRCC3, FBRSL1, HOXA9, SNAI3, FZD2, MAFB, IGF2, MNT, ZNF467, ACTL8, CAMSAP3, MT-ND1, EMILIN1, CELF3, PDE4A, KCNC3, EPN1, GPR68, ASPNAT, CIC, HOGA1, ZNF865, FOXA2, ATP6V0C, INSM1, TMEM217, HHEX, CEL, S1PR3, CASKIN1, NEURL2, FOXP4, SLC2A4RG, PAK4, ZC3H4, SCRIB, GGN, BICRA, FIZ1, DMPK, DOLK, MROH6, ZNF777, TBX2, KIF26A, RPUSD1, RNF208, ZNF579, CHGA, LGALS4, DYRK1B, MYH3, ZNF414, FNDC10, HNF1B, RIPOR1, NPR1, SOX12, PGLYRP1, P2RY11, DLX5, PCSK4, H2BC15, WFIKKN1, SSC5D, NCOA5, CDT1, CCDC97, NKG7, ANKRD13B, MOSPD3, LRFN1, TP73, OTX1, ZBTB45, PRAF2, FOXA1, LRP3, MED26, ARMC5, ZC3H3, RBBP8NL, CHERP, DOK3, LRCH4, ATF5, C1QTNF4, EDDM3A, GARIN1A, SPHK2, RFX1, SORBS3, MT-ND2, LMX1B, BEAN1
Column: 12866_2015_508_MOESM2_ESM.xlsx-HMO_vs_LAC_HMO_up-WikiGene_Name

Paper: PMC4548914 (part 1 of 2)
